Paper: PMC3495868
Source: Rummagene, which extracts columns of genes from supplementary tables. Genes are given as human symbols even where the study used another organism, and not in the table's order.

Column: pone.0049553.pdf-0-Unnamed_0
Genes (9): ACTB, CYP11A1, CYP17A1, CYP19A1, FSHR, HSD17B1, HSD3B1, IGF1R, STAR
